Paper: PMC9780195
Gene lists read by software from the paper's tables and supplementary files (Rummagene). Names were converted to human gene symbols, whatever the organism studied; row order is not kept.

Column: v1.xml-Table_1-Yeast_Gene
Genes (10): COA4, COA6, COX11, COX17, COX19, MT-CO1, MT-CO2, SCO1, SCO2, SOD1

Column: v1.xml-Table_1-Human_Gene
Genes (12): CCS, COA4, COA6, COX11, COX17, COX19, MT-CO1, MT-CO2, SCO1, SCO2, SLC25A3, SOD1
